Gene lists read by software from the paper's tables and supplementary files (Rummagene). Names were converted to human gene symbols, whatever the organism studied; row order is not kept.

Genes (6): CD14, CD19, CD8A, FUT4, HAVCR2, PTPRC
Column: NIHMS2002822-supplement-Supplementary_data_1.docx-3-Antibody_Flow

Paper: PMC11220828
